Paper: PMC8384175 (part 8 of 12)
Source: Rummagene, which extracts columns of genes from supplementary tables. Genes are given as human symbols even where the study used another organism, and not in the table's order.

Column: pcbi.1009224.s006.xlsx-ACC-Unnamed_7
Caption: Selected samples and features.(XLSX)  Click here for additional data file
Genes (1944): A3GALT2 A4GNT AATF ABCA8 ABCB11 ABCD1 ABHD4 ABT1 ACACA ACD ACIN1 ACKR1 ACKR4 ACMSD ACOT11 ACOT9 ACRBP ACSM4 ACTC1 ACTRT1 ACYP2 ADAM15 ADAM17 ADAM7 ADAMTS12 ADAMTS7 ADAMTSL4 ADCY4 ADCY7 ADGRA1 ADGRB1 ADGRE2 ADH1A ADH7 ADIRF ADRA2B AEN AFF2 AGAP1 AGMAT AHCYL2 AIFM1 AIFM3 ALAS2 ALKBH7 ALLC AMBN AMER1 AMH AMN AMPD2 AMPH AMTN ANGPT1 ANGPT4 ANGPTL1 ANKDD1B ANKK1 ANKRD46 ANKRD55 ANKRD60 ANKS6 ANPEP ANTXRL ANXA6 AP3S1 APBA3 APEX2 APLN APOC1 APOL1 APOO APOOL AQP5 AR ARAF AREG ARF1 ARHGAP10 ARHGAP27 ARHGAP4 ARHGAP40 ARHGAP6 ARHGEF1 ARHGEF15 ARHGEF18 ARHGEF39 ARHGEF40 ARHGEF6 ARHGEF9 ARID4B ARL15 ARL17A ARMC6 ARMCX1 ARMCX2 ARMCX4 ARMCX5 ARPC4 ARPP21 ARSH ASB1 ASB9 ASIC4 ASPG ASPH ASZ1 ATAT1 ATP10A ATP10B ATP1A1 ATP2A1 ATP4A ATP5F1C ATP6AP1 ATP6V0D2 ATP6V1B1 ATP6V1G3 ATP7A ATRN ATXN2L AVEN B3GAT1 B3GNT7 B9D1 BAALC BAAT BAIAP3 BBOX1 BCAN BCAP31 BCAR1 BCAS4 BCAT1 BCKDHA BCL2L10 BCORL1 BEAN1 BEST1 BEX3 BEX4 BGN BHLHA9 BHMT BIRC7 BKGD BMP1 BMX BNIP3 BPIFB4 BRCC3 BRD8 BRF1 BRF2 BRWD3 BSG BTBD7 BTK BTNL2 BTNL3 BTNL8 BUB1 BUD13 C10orf88 C12orf43 C12orf71 C16orf95 C1GALT1C1 C1QC C1QL3 C1QTNF5 C1orf141 C1orf167 C1orf54 C22orf42 C2CD4B C2orf81 C4orf51 C5AR1 C6orf132 C6orf136 C8orf44-SGK3 C8orf74 CABP1 CALHM5 CALN1 CAMK2B CAMSAP1 CAMTA1 CANT1 CAPN12 CAPN13 CARD10 CARD16 CASK CASKIN1 CASP14 CBY2 CCDC14 CCDC158 CCDC160 CCDC166 CCDC185 CCDC22 CCDC74A CCDC77 CCDC8 CCDC81 CCDC89 CCDC92 CCHCR1 CCKBR CCL2 CCL3 CCL4L1 CCL8 CCNB3 CCNI2 CCR1 CCRL2 CD14 CD151 CD163 CD164L2 CD1B CD1C CD209 CD247 CD48 CD53 CD58 CD5L CD68 CD82 CD84 CDC26 CDC42EP5 CDC50B CDCP1 CDH22 CDH3 CDHR2 CDK13 CDK14 CDK15 CDK2AP1 CDK8 CEACAM1 CEACAM16 CEACAM3 CEACAM7 CELSR1 CELSR2 CEMIP CENPE CENPI CENPM CEP350 CEP95 CES2 CES4A CES5A CETN2 CFAP157 CFAP184 CFAP210 CFH CFHR5 CGA CGB7 CGB8 CHD1L CHD5 CHD8 CHMP1A CHMP2A CHMP4B CHP2 CHRDL2 CHRM5 CHRNB4 CHRNG CIITA CILP2 CINP CKM CLCF1 CLCNKA CLCNKB CLDN10 CLDN2 CLDN7 CLEC1A CLEC2B CLEC3B CLEC4G CLEC7A CLIC2 CLMB CLMP CLRN1 CMC4 CMTM2 CNFN CNKSR2 CNKSR3 CNNM3 CNOT7 CNR1 CNR2 CNTFR CNTLN CNTN6 CNTROB COBL COG2 COG7 COL10A1 COL11A2 COL1A1 COL20A1 COL22A1 COL27A1 COL5A1 COL6A5 COL9A1 COL9A2 COMMD7 COX4I2 COX6C COX7A1 COX7B2 CPA6 CPM CPNE2 CPNE5 CPSF2 CPXCR1 CPXM2 CPZ CRACR2A CRAT CREB3 CREB3L3 CREB5 CRHBP CRHR1 CRHR2 CRTC1 CRTC2 CRYGD CRYGN CSMD2 CSN2 CSNK1A1L CST11 CST2 CST5 CT45A10 CTAGE6 CTAGE9 CTBP2 CTC1 CTIF CTRB2 CUEDC2 CUL7 CX3CL1 CX3CR1 CXXC5 CXorf58 CYB5D1 CYB5R2 CYBA CYFIP2 CYP11B1 CYP27C1 CYP2C18 CYP2C19 CYP4F3 CYRIA CYTL1 DAAM2 DAB2IP DACH2 DAPK3 DAPL1 DCANP1 DCDC2B DCLRE1A DCT DCX DDAH2 DDX51 DEAF1 DEFA1B DEFA3 DEFA6 DEFB1 DEFB105B DEFB106B DEFB115 DEFB116 DEFB121 DEFB129 DENND2A DENND4B DGAT2L6 DGKK DGKQ DHH DHX34 DIO2 DIRAS3 DISC1 DKC1 DLEU7 DLG3 DMBT1 DMD DNMT3B DOC2B DOK1 DOP1A DORIP1 DPEP2 DPM2 DR1 DRC11 DRC12 DRD3 DRP2 DSG4 DTHD1 DTX4 DUOX1 DUS1L DUSP7 DUSP9 DYNC1I1 DYNLL1 DYNLT2B DYNLT3 DYNLT4 DYNLT5 E2F2 EBF3 EBLN1 EBP EDA EDARADD EDRF1 EFNB1 EFS EGFLAM EHBP1L1 EIF1AY EIF2AK4 EIF3G EIF3J EIF4B EIF4EBP2 EIF4G1 ELK1 ELN ELP3 EMILIN3 ENTPD1 ENTPD3 ENTPD8 EOLA1 EP300 EPHA2 EPHB6 EPHX3 EPN3 EPPIN ERCC1 ERCC6L ERCC6L2 ERMN ERN2 ESM1 ESR1 ESRP2 ESRRB ETV4 EVC2 EVI5L EXOC3L1 EXOSC1 EXPH5 F8 FAF1 FAIM2 FAM120C FAM156A FAM163B FAM184A FAM199X FAM20A FAM3A FAM3B FAM50A FAM81B FANCB FANCE FARS2 FATE1 FBLIM1 FBXL2 FBXL22 FBXO30 FBXO9 FBXW10 FCHO1 FCRL2 FCRL4 FEM1A FERMT1 FETUB FEZ1 FGA FGF11 FGF13 FGF2 FGFBP2 FGFR2 FGG FITM1 FKBP8 FLNC FLOT1 FLT4 FLYWCH2 FNDC7 FNIP1 FOXD4 FOXD4L1 FOXD4L3 FOXD4L5 FOXD4L6 FOXH1 FOXN3 FREM1 FRG2C FRS3 FSCB FSHR FSTL1 FSTL3 FTSJ1 FUOM FXYD1 FXYD3 FXYD6-FXYD2 G3BP1 G6PC1 G6PD GAB3 GABPB2 GABRD GABRQ GABRR3 GAD1 GAL3ST1 GAL3ST3 GALNT11 GALNTL5 GALR3 GATA4 GATD1 GBGT1 GC GCLM GCNT2 GDF15 GEMIN5 GET4 GFI1B GFRA3 GFUS GGN GGT6 GHRHR GIMAP1-GIMAP5 GIMAP4 GIMAP6 GINM1 GJB6 GLIS2 GLP2R GLT8D1 GML GNG10 GNG4 GNGT2 GNL3L GOLGA6A GOLGA6L2 GON7 GP5 GPAT4 GPC3 GPC4 GPR101 GPR132 GPR142 GPR143 GPR20 GPR50 GPR61 GPR82 GPRASP1 GPRASP2 GPRIN2 GPT GPX3 GRAMD1B GRAMD2A GRB7 GRIA3 GRID1 GRIFIN GRIK2 GRWD1 GSC GSDMD GSN GSTA1 GSTA3 GSTM1 GSTO1 GSTP1 GTF2A1 GTF2H4 GTF3C1 GTPBP1 GTPBP2 GUCY2C GUCY2F GYG2 GZF1 GZMA GZMH GZMM H2BW1 H2BW2 H3-3A H4C13 H4C9 HAAO HAPLN1 HAPLN4 HAUS7 HBD HBE1 HBG1 HBP1 HCCS HCRTR1 HDGFL2 HDHD5 HEPH HHIPL1 HHLA1 HIC2 HLA-DPA1 HLA-DQB2 HLX HMGA1 HMGB3 HMGCS2 HNF1B HNMT HNRNPL HOATZ HOMER2 HOPX HOXA10 HOXA11 HOXA2 HOXA7 HOXA9 HOXB2 HOXB5 HOXD10 HPD HPS4 HRC HRCT1 HRG HRH1 HSD3B2 HSDL1 HSF1 HSPA12B HSPA9 HSPB2 HSPB7 HTATSF1 HTN3 HTR2A HTR3A HTR4 HTRA2 HTRA3 HUWE1 HVCN1 HYAL2 ICAM4 ID2 IDH3G IER3 IER3IP1 IFI16 IFI27 IFITM5 IFT20 IFT80 IGF1 IGFBP1 IGFBP6 IGFBPL1 IGFL1 IGSF9 IKBKB IKBKE IKBKG IL11 IL12RB2 IL13RA1 IL17A IL18BP IL18RAP IL1A IL1R1 IL1RAPL2 IL20RA IL21 IL21R IL31RA IL36R IL5RA IL7R INHBE INKA1 INO80C IPO13 IQCF5 IQGAP2 IRAK1 IRGM IRS4 ISG20 ITIH2 ITM2A ITPRID1 ITPRIPL1 ITSN2 IZUMO1R JADE3 JAGN1 JAKMIP2 JPH3 JRK KANSL2 KBTBD12 KCNG4 KCNK17 KCNN3 KCNQ2 KCNQ4 KCNS1 KCP KCTD10 KCTD18 KCTD21 KDM6B KICS2 KIF12 KIF19 KIF23 KIF2B KIF4A KIF5A KIN KIR2DL4 KLF3 KLHL13 KLHL14 KLK12 KMT2B KNDC1 KPLCE KRABD1 KRABD4 KRT18 KRT24 KRT26 KRT38 KRT72 KRT73 KRT80 KRT85 KRT86 KRTAP1-5 KRTAP10-10 KRTAP10-7 KRTAP10-8 KRTAP11-1 KRTAP12-1 KRTAP12-4 KRTAP13-1 KRTAP15-1 KRTAP17-1 KRTAP19-2 KRTAP19-3 KRTAP19-4 KRTAP2-4 KRTAP20-4 KRTAP21-1 KRTAP22-2 KRTAP23-1 KRTAP3-3 KRTAP4-12 KRTAP4-3 KRTAP4-6 KRTAP4-7 KRTAP4-8 KRTAP4-9 KRTAP5-3 KRTAP5-5 KRTAP6-2 KRTAP6-3 KRTAP9-3 KRTAP9-4 KRTAP9-9 KTN1 L1TD1 LAD1 LAGE3 LAMA2 LAMA4 LAMP2 LAMTOR4 LANCL2 LANCL3 LARGE2 LATS2 LAYN LBX2 LCE1A LCE1B LCE1D LCE1E LCE2B LCE2C LCE2D LCE3A LCE4A LCN10 LCN2 LCNL1 LDB2 LDHA LDLRAD3 LDLRAD4 LGALS14 LGALS8 LGALS9 LGALS9B LGI1 LGI4 LILRA2 LIMCH1 LINGO4 LMNB1 LMNTD1 LONP2 LONRF3 LOXL3 LPCAT4 LRCOL1 LRRC2 LRRC3 LRRC37A3 LRRC39 LSM11 LSM7 LTBR LVRN LY6D LY6G5C LYN LYPD3 LYSMD3 LYZL4 MACO1 MACROH2A1 MAGEA8 MAGEB3 MAGEB6 MAGEC2 MAGEC3 MAGED1 MAGED2 MAGEE1 MAGEE2 MAGEH1 MAJIN MAMDC2 MAMDC4 MAMLD1 MAN2A2 MANBAL MAOA MAP3K15 MAP7D3 MAPK1IP1L MAPK4 MAPK8 MARK3 MARVELD1 MATCAP2 MATN2 MBNL3 MBTPS2 MC3R MCC MCEE MDGA1 MEAF6 MEAK7 MECP2 MED12 MED26 MED9 MEDAG MEFV MEGF11 MESP2 METRN METTL24 MEX3D MFHAS1 MFSD6L MGAT4D MGMT MGP MID1IP1 MID2 MINK1 MIP MITD1 MITF MIXL1 MKRN1 MLEC MLF1 MLNR MLXIP MMD2 MMP10 MMP12 MMP23B MMP7 MMP9 MNMIP1 MOGS MORC4 MOSPD2 MOV10L1 MPC2 MPDZ MPEG1 MPHOSPH10 MPLKIP MPP1 MPZ MROH6 MRPS2 MRPS22 MRPS27 MS4A12 MS4A14 MS4A6E MS4A7 MS4A8 MSL3 MSLN MSN MTCP1 MTIF2 MTMR7 MUC15 MVD MX2 MXRA8 MYBPC1 MYCBP2 MYCBPAP MYH1 MYH14 MYH2 MYH4 MYL1 MYL9 MYO16 MYO1F MYO3A MYO9B MYOZ2 MYOZ3 NALF2 NBEA NCBP1 NCKAP5 NCMAP NCOA3 NCR1 NDRG2 NDRG4 NDST2 NDUFA1 NDUFA11 NDUFB11 NDUFS2 NEBL NEFH NEIL3 NEK4 NEURL4 NF1 NFE2L3 NFIX NFS1 NHLRC4 NHS NHSL1 NKAP NKD2 NKPD1 NKRF NKX2-5 NLGN2 NLGN3 NLRP1 NLRP10 NLRP13 NLRP3 NLRP4 NLRP8 NME2 NMS NOBOX NOC2L NOD2 NODAL NOL6 NOMO3 NONO NOP14 NOSTRIN NOTCH4 NOX1 NPHS2 NPIPA8 NPLOC4 NPM2 NPS NR0B1 NR2C2AP NRK NRM NSDHL NTM NTRK1 NTSR2 NUAK1 NUCB2 NUCKS1 NUDT11 NUDT13 NUDT9 NUMBL NYAP1 NYAP2 OBP2B OC90 ODAD3 ODAPH ODR4 OLAH OLFM1 OLFM4 OLFML2A OPA1 OPA3 OPHN1 OPRL1 OR10A2 OR10A3 OR10C1 OR10G2 OR10G9 OR10H3 OR10H4 OR10J1 OR10J5 OR10K2 OR10P1 OR10S1 OR10V1 OR10X1 OR11A1 OR12D3 OR13C3 OR13C4 OR13C8 OR13F1 OR14I1 OR14J1 OR1A1 OR1E2 OR1G1 OR1Q1 OR1S2 OR2A14 OR2A2 OR2A25 OR2AG1 OR2B6 OR2C3 OR2G6 OR2H1 OR2H2 OR2K2 OR2L2 OR2L8 OR2M2 OR2M5 OR2T10 OR2T11 OR2T3 OR2W1 OR2W3 OR2Z1 OR3A2 OR4B1 OR4D1 OR4D11 OR4D5 OR4E2 OR4F15 OR4K1 OR4K15 OR4P4 OR4S1 OR51B2 OR51B4 OR51B5 OR51B6 OR51D1 OR51E2 OR51F2 OR51G1 OR51Q1 OR51T1 OR51V1 OR52A1 OR52B2 OR52E8 OR52I2 OR52K2 OR52L1 OR52N2 OR52N5 OR52R1 OR56B1 OR5A1 OR5AC2 OR5AN1 OR5AP2 OR5AR1 OR5B3 OR5D13 OR5D18 OR5H1 OR5H14 OR5H2 OR5H6 OR5K1 OR5K2 OR5K4 OR5L1 OR5M1 OR5M9 OR5P2 OR5P3 OR5T2 OR5V1 OR5W2 OR6B3 OR6C2 OR6F1 OR6K2 OR6K6 OR6N1 OR6Y1 OR7C2 OR8B12 OR8D1 OR8D4 OR8K1 OR8K5 OR8S1 OR9A2 OR9A4 OR9Q2 ORAI1 OSBPL6 OSGIN1 OSR2 OTOGL OTOP3 OTUD5 OVGP1 OXTR P2RX5 PABIR1 PACRG PAGE1 PAGE4 PAGE5 PAK2 PALM PALM2AKAP2 PANX3 PAQR6 PARP15 PARP6 PARP8 PATE3 PATE4 PAX5 PBDC1 PCARE PCDH19 PCDHA2 PCDHB9 PCDHGA1 PCDHGA10 PCDHGA11 PCDHGA12 PCDHGA2 PCDHGA3 PCDHGA4 PCDHGA5 PCDHGA6 PCDHGA7 PCDHGA8 PCDHGA9 PCDHGB1 PCDHGB2 PCDHGB3 PCDHGB4 PCDHGB5 PCDHGB6 PCDHGB7 PCDHGC3 PCDHGC4 PCDHGC5 PCIF1 PCSK1N PDCD11 PDE1A PDE2A PDGFRB PDK3 PDZD11 PDZD2 PDZD9 PDZK1IP1 PEAR1 PEBP4 PER2 PERM1 PF4 PF4V1 PFAS PFDN6 PFKFB1 PGA3 PGAM2 PGBD4 PGK1 PGK2 PGRMC1 PHACTR1 PHF5A PHF8 PHKA1 PHKA2 PHKG2 PHOSPHO2 PHYH PIGA PIGB PIGBOS1 PIGR PIK3CD PIK3R1 PIM2 PIN4 PIWIL1 PJA1 PKD2L1 PKHD1 PKN1 PKN3 PKNOX2 PKP2 PLCE1 PLCH1 PLEK2 PLEKHA7 PLEKHB1 PLEKHG5 PLEKHN1 PLGLB1 PLK5 PLP1 PLP2 PLS3 PLSCR5 PLTP PNMA3 PNOC PNPLA2 POC1B PODNL1 POLA1 POLD1 POLR2K POM121 POM121L12 PORCN POTEC POTEG POU2F2 POU3F4 PPBP PPDPFL PPEF1 PPFIBP2 PPP1R18 PPP1R26 PPP1R3F PPP1R7 PPP2R1A PPP2R2C PQBP1 PRAF2 PRAMEF11 PRAMEF12 PRDM16 PRDM7 PRDM9 PRDX4 PRICKLE4 PRKACG PRKCE PRKN PRKX PRND PROB1 PROK1 PROKR1 PROM1 PROP1 PRPF3 PRPF4 PRPH PRPS2 PRR18 PRR20A PRR21 PRR23B PRR23D1 PRR29 PRR32 PRRG3 PRRT1 PRSS27 PRSS33 PRSS36 PRSS50 PRSS57 PRSS58 PRTN3 PSCA PSKH2 PSMD11 PSMD3 PTCD2 PTCHD1 PTCHD3 PTGER1 PTPA PTPN20 PTPN6 PTPRN2 PUF60 PXDN PYDC2 PYHIN1 RAB19 RAB30 RAB33A RAB40A RAB9B RAC1 RAC2 RAD17 RAD23A RAD51C RAI2 RAMAC RAPSN RARA RASGEF1A RASL11B RAX2 RBBP5 RBBP7 RBFOX3 RBM10 RBM3 RBM46 RBMX RBMXL2 RBPMS RCAN1 RCOR1 REG3A RENBP RETN RETREG1 RFESD RFLNA RFNG RFX8 RGL3 RGMA RGN RGPD8 RGS10 RGS22 RGS9BP RGSL1 RHAG RHBDL2 RIMBP2 RIOK3 RIT2 RLIM RMDN3 RNF112 RNF113A RNF128 RNF141 RNF169 RNF181 RNF207 RNF208 RNF225 RNF34 RNF44 RNMT ROMO1 RP1 RP2 RPEL1 RPL10 RPL39 RPL5 RPS21 RPS24 RPS6KA3 RPS6KA6 RRP1 RRP8 RSPH10B RSPH9 RTL5 RTL6 RTL8A RTL8C RTL9 RUFY4 RXFP1 RXFP2 RYBP S100A1 S100A10 S100A8 SAGE1 SALL4 SAMHD1 SAP30BP SASH3 SAT1 SCAPER SCGB1D4 SCHIP1 SCML1 SCML2 SCN1B SCN2A SCN3A SCO2 SCP2D1 SCUBE1 SCUBE3 SDCBP SDS SEC13 SEC14L2 SEC14L6 SEC24A SEC31B SEC63 SELE SEMA3B SEMA3F SEMA5B SEMG1 SEMG2 SERPINB12 SERPINB13 SERPINB2 SERPINB7 SERPINB9 SERPINI2 SETD5 SFRP1 SFTPD SFXN5 SGPP2 SH2D1A SH2D2A SH2D3A SH3BGRL3 SHMT1 SHROOM2 SHROOM3 SIGIRR SIGLEC5 SIGLEC8 SIPA1L3 SIRAL2 SIRPB1 SIRPB2 SKAP2 SKI SLAMF6 SLC10A2 SLC10A3 SLC12A1 SLC12A8 SLC13A1 SLC13A3 SLC16A2 SLC17A1 SLC17A8 SLC18A1 SLC22A24 SLC22A9 SLC24A2 SLC25A14 SLC25A34 SLC25A43 SLC25A5 SLC25A53 SLC26A1 SLC26A4 SLC26A5 SLC29A1 SLC2A8 SLC34A3 SLC35A2 SLC38A4 SLC39A14 SLC43A3 SLC4A10 SLC52A1 SLC5A12 SLC66A3 SLC6A14 SLC6A17 SLC6A9 SLC7A3 SLC7A7 SLC9A6 SLC9A7 SLC9C1 SLFN14 SLIT3 SLITRK4 SLPI SLTM SMARCA1 SMARCAD1 SMCO4 SMIM24 SMIM26 SMIM9 SMR3A SMR3B SMS SMU1 SMYD4 SNTN SNU13 SNX12 SNX29 SNX31 SOSTDC1 SOWAHD SOX3 SOX6 SOX8 SP4 SP7 SPACA5 SPAG7 SPANXA1 SPANXN4 SPATA19 SPATA31A6 SPATA7 SPIC SPIN2A SPIN2B SPIN3 SPINT4 SPMAP2 SPON1 SPRTN SPTA1 SPZ1 SRC SREBF1 SRMS SRPK1 SRPRA SRPX SRRD SRSF1 SSBP3 SSC4D SSR4 ST13 STAG2 STAMBPL1 STARD13 STARD8 STAT3 STAT5A STEAP4 STIL STK26 STK3 STK32C STON1 STON1-GTF2A1L STX1B STXBP6 SUGP2 SULT1B1 SULT1E1 SULT6B1 SUN2 SUN5 SUV39H1 SVIL SYCP1 SYN1 SYNE4 SYNGR3 SYT16 SYT3 SYTL1 SYTL5 TAAR6 TACC1 TACSTD2 TAF1 TAF3 TAF7 TAF9 TAF9B TAS2R60 TASOR2 TASP1 TBC1D1 TBC1D25 TBL2 TBL3 TBPL2 TBX1 TBX10 TBX15 TBX4 TBX5 TCAP TCEA2 TCEAL2 TCHH TCHHL1 TCL1A TCL1B TDP2 TDRP TECRL TEK TEKTIP1 TENM2 TESC TEX14 TEX15 TEX36 TFE3 TFEC TFF1 TFR2 TGFB1I1 TGFBR3L TGFBRAP1 TGIF2LX TGIF2LY THSD4 THY1 TIMM17B TIMM8A TIMP2 TJAP1 TLCD3B TLE1 TLK2 TLN1 TLR7 TLR8 TM9SF1 TMC5 TMCC1 TMEM160 TMEM171 TMEM175 TMEM182 TMEM185A TMEM198 TMEM202 TMEM209 TMEM248 TMEM255A TMEM35B TMEM47 TMEM63A TMEM72 TMPRSS12 TMSB15A TMSB4Y TMX2 TNFRSF18 TNFRSF6B TNFRSF9 TNFSF12 TNK1 TNMD TNN TNNI3K TNR TNRC6A TOB2 TOMM5 TP53I11 TPCN2 TPPP2 TPSB2 TRAF1 TRAP1 TRERF1 TRHR TRIM14 TRIM2 TRIM48 TRIM5 TRIM64B TRIM64C TRIM72 TRIP6 TRMT11 TRMT9B TRO TRPM6 TRPV4 TRPV6 TSC22D3 TSEN2 TSPAN18 TSPAN4 TSPAN7 TSPOAP1 TSPYL2 TSPYL5 TSTD2 TTC22 TTC9C TUB TUBB6 TUBGCP3 TXNDC15 UAP1 UAP1L1 UBAP2L UBE2A UBE2E3 UBE2W UBE3B UBL4A UBN1 UCHL1 UIMC1 ULK1 UNC119B UNC13C UNC93A UPB1 UPF1 UPK3B UQCRQ USP1 USP27X USP44 UXT VARS2 VCF1 VCF2 VCL VCX2 VCX3B VGLL1 VILL VKORC1L1 VMA21 VOPP1 VPREB1 VPS26C VPS37A VPS37B VPS39 VPS51 VPS72 VSIG10 VSIG4 WDPCP WDR20 WDR38 WDR44 WDR45 WDR45B WDR86 WDR87 WFDC1 WFDC12 WFDC5 WNK3 WNT10A WWC3 XK XKRX XRCC4 XTBD1 YBX1 YIPF6 YTHDC1 YWHAQ ZBTB12 ZBTB22 ZBTB3 ZBTB6 ZC3H6 ZCCHC12 ZCCHC18 ZCCHC4 ZDHHC1 ZDHHC14 ZDHHC3 ZFAND6 ZFP42 ZFTA ZFYVE16 ZG16B ZIC3 ZMAT1 ZMYM3 ZNF106 ZNF12 ZNF154 ZNF180 ZNF182 ZNF2 ZNF208 ZNF217 ZNF273 ZNF280C ZNF333 ZNF41 ZNF449 ZNF467 ZNF468 ZNF474 ZNF518A ZNF557 ZNF579 ZNF589 ZNF600 ZNF608 ZNF616 ZNF630 ZNF648 ZNF66 ZNF674 ZNF711 ZNF75D ZNF761 ZNG1B ZP4 ZPBP ZPLD1 ZSWIM1 ZXDA

Column: pcbi.1009224.s006.xlsx-ACC-Unnamed_8
Caption: Selected samples and features.(XLSX)  Click here for additional data file
Genes (517): AARSD1 ACLY ADAM11 ADAM33 ADISSP ADRA1D AFDN AGAP2 AGXT AKAP8 AKAP8L ANGPT4 ANKEF1 ANKMY1 ANO7 AOC2 AOC3 AP1M1 AP5S1 AQP12A AQP12B ARHGAP23 ARL4D ARL5C ARSG ASB16 ASPNAT ATG4B ATP23 ATP5ME ATP6V0A1 ATRN ATXN7L3 AVIL AVP BANF2 BECN1 BFSP1 BMP2 BOK BRCA1 BRD4 BTBD3 C19orf44 C20orf141 C20orf202 C20orf96 C6orf118 CACNB1 CALR3 CAPN10 CASC3 CAVIN1 CCDC43 CCDC89 CCR10 CCR6 CCR7 CD300LG CDC25B CDC6 CDK12 CDK4 CDKN2A CDKN2B CDS2 CENPB CEP43 CETN2 CFAP97D1 CHGB CIB3 CISD3 CNP CNTD1 CNTNAP1 COA3 COASY COG8 COPS9 CPLX1 CPXM1 CREBZF CRLS1 CRNKL1 CSAG1 CSAG2 CSAG3 CSF3 CSNK2A1 CTBP1 CTDSP2 CTSD CWC25 CYB5B CYP27B1 CYP4F11 CYP4F12 CYP4F2 CYP4F22 CYP4F3 CYP4F8 D2HGDH DACT2 DBF4B DCTD DDRGK1 DEFB125 DEFB126 DEFB127 DEFB128 DEFB129 DEFB132 DGKQ DHX58 DHX8 DLG2 DNAAF19 DNAAF9 DNAJC7 DSTN DTD1 DTYMK DUS1L DUSP28 DUSP3 DZANK1 EBF4 EEF1AKMT3 EFTUD2 EIF1 EPHX3 EPOP EPS15L1 ERBB2 ESF1 ETV4 EZH1 F12 FAM110A FAM171A2 FAM187A FAM32A FAM53A FARP2 FASTKD5 FBXL20 FBXO47 FERMT1 FGFR3 FGFRL1 FKBP10 FKBP1A FLRT3 FRMD1 FZD2 G6PC1 G6PC3 GAK GAL3ST2 GAST GFAP GFRA4 GHDC GJC1 GJD3 GNRH2 GPATCH8 GPC1 GPCPD1 GPR179 GPR31 GPR35 GPS1 GRB7 GRK6 GRN GSDMA GSDMB HAO1 HAP1 HAUS3 HAUS7 HCRT HDAC4 HDAC5 HDLBP HIGD1B HROB HSD17B1 HSH2D HSPA12B HSPB9 IDH3B IDUA IFI35 IFITM10 IGFBP4 IKZF3 ING5 INSM1 ISM1 ITGA2B ITPA JAG1 JUP KAT2A KCNH4 KIF16B KIF18B KIF1A KIF25 KLF2 KLHL10 KLHL11 KRT10 KRT12 KRT13 KRT14 KRT15 KRT16 KRT17 KRT19 KRT20 KRT222 KRT23 KRT24 KRT25 KRT26 KRT27 KRT28 KRT31 KRT32 KRT33A KRT33B KRT34 KRT35 KRT36 KRT37 KRT38 KRT39 KRT40 KRT9 LAMP5 LASP1 LETM1 LMAN2 LPAR6 LRRC3C LRRN4 LSM12 LSP1 LZTS3 MAB21L4 MACROD2 MAEA MAGEA1 MAGEA12 MAGEA2 MAGEA2B MAGEA3 MAGEA6 MAVS MCM8 MED1 MED24 MEIOC MEOX1 METTL1 MGME1 MIEN1 MKKS MLLT6 MLX MPC1 MPP2 MPP3 MRPL45 MRPS26 MSL1 MTAP MXD3 MXD4 MYL5 NAA20 NAGLU NAGS NBR1 NDUFA10 NDUFAF5 NELFA NEU4 NEUROD2 NICOL1 NIP7 NKIRAS2 NOP56 NOTCH3 NR1D1 NRSN2 NSD1 NSD2 NSDHL NSFL1C NT5C3B ODAD4 OR10H1 OR10H2 OR10H3 OR10H4 OR10H5 OR6B2 OR6B3 ORMDL3 OS9 OTOR OTOS OVOL2 OXT PACRG PAK5 PANK2 PASK PAX1 PCED1A PCGF2 PCGF3 PCNA PCSK2 PDCD1 PDE10A PDE6B PDYN PET117 PFN3 PGAP3 PGLYRP2 PIGG PIP4K2B PLCB1 PLCB4 PLEKHH3 PLXDC1 PNMA3 PNMA5 PNMA6A PNMT POLN POLR3F PPP1R1B PPP1R7 PPY PRELID1 PRKAR1A PRKN PRND PRNP PROKR2 PRR18 PRR21 PSMB3 PSMC3IP PSMD3 PSME3 PSMF1 PTGES3L PTPRA PYY QKI RAB24 RAB5C RAB8A RAD21L1 RALGAPA2 RAMP2 RAPGEFL1 RARA RASAL3 RASSF2 RB1 RBBP9 RBCK1 RERE RETREG3 RFNG RGS14 RIN2 RNASET2 RND2 RNF212 RNF24 RNF4 RNPEPL1 RPL19 RPL23 RPL27 RPS6KA2 RRBP1 RSPO4 RUNDC1 RUNDC3A SCP2D1 SCRT2 SDCBP2 SEC23B SEL1L2 SFT2D1 SHLD1 SIGLEC1 SIRPA SIRPB1 SIRPB2 SIRPD SIRPG SLBP SLC23A2 SLC24A3 SLC25A39 SLC26A1 SLC34A1 SLC49A3 SLC4A1 SLC4A11 SLC52A3 SLX4IP SMARCE1 SMIM26 SMOC2 SMOX SNAP25 SNED1 SNPH SNRPB SNRPB2 SNX5 SOCS7 SOST SOX12 SPEF1 SPMAP1 SPON2 SPTLC3 SRCIN1 SRXN1 STAC2 STARD3 STAT3 STAT5A STAT5B STK25 STK35 SYT8 SYTL2 TACC3 TASP1 TBC1D20 TBXT TCAP TCF15 TERF2 TERT TGM3 TGM6 THAP4 THRA TMC2 TMED6 TMEM101 TMEM106A TMEM126A TMEM126B TMEM129 TMEM175 TMEM230 TMEM239 TMEM74B TMUB2 TMX4 TNNI2 TNS4 TOP2A TPM4 TREX2 TRIB3 TRMT6 TSFM TSPAN31 TTLL2 TUBG1 TUBG2 TWIST2 UBOX5 UBTF UNC93A UVSSA VAT1 VPS16 VPS25 WIPF2 WIZ WNK4 XRN2 ZCCHC3 ZFP92 ZFYVE28 ZNF133 ZNF141 ZNF185 ZNF275 ZNF343 ZNF385C ZNF595 ZNF718 ZNF721 ZNF732 ZNRF3 ZPBP2

Column: pcbi.1009224.s006.xlsx-KIRP-Unnamed_5
Caption: Selected samples and features.(XLSX)  Click here for additional data file
Genes (1951): AASDH AASS ABAT ABCA12 ABCA8 ABCB4 ABCC3 ABCC4 ABHD12B ABHD16A ABI3BP ABLIM3 ABO ACACA ACACB ACADS ACCS ACHE ACKR4 ACLY ACOT4 ACOT9 ACRBP ACSF2 ACSL5 ACSM1 ACSS2 ADA2 ADAMTS10 ADAMTS13 ADAMTS2 ADAMTS7 ADAMTS9 ADAMTSL4 ADAMTSL5 ADAT2 ADCY7 ADCY9 ADGRA3 ADGRB2 ADM ADNP2 ADORA1 AEBP1 AFF4 AFG2A AFG2B AFTPH AGAP6 AGBL2 AGBL3 AGK AGL AGMAT AGMO AGO1 AGRN AGXT2 AHDC1 AJAP1 AK1 AK9 AKAP1 AKAP11 AKAP3 AKAP5 AKAP8L AKR1E2 AKR7A3 ALG10 ALG10B ALKBH4 ALKBH6 ALPK2 ALPK3 ALS2CL AMMECR1 ANAPC2 ANK1 ANKDD1B ANKH ANKRD10 ANKRD11 ANKRD13A ANKRD13B ANKRD33B ANKRD42 ANKRD45 ANKRD50 ANKRD53 ANKS4B ANO9 ANTXR1 ANTXR2 ANXA6 AOC1 AOX1 AP2B1 AP2M1 AP3S2 AP4S1 APBA2 APBB3 APOM APPL2 ARF3 ARF5 ARFGAP1 ARFGEF3 ARGLU1 ARHGAP17 ARHGAP22 ARHGAP26 ARHGAP31 ARHGAP33 ARHGAP39 ARHGAP4 ARHGAP40 ARHGAP42 ARHGEF10 ARHGEF2 ARHGEF25 ARHGEF37 ARHGEF38 ARHGEF9 ARL13A ARL16 ARL4C ARL4D ARL6 ARMC2 ARMC3 ARMCX4 ARPC3 ARR3 ARRB1 ARRDC4 ARSJ ARVCF ASCC3 ASXL2 ASXL3 ATAT1 ATF1 ATF7IP2 ATG12 ATG16L2 ATOH8 ATP10A ATP23 ATP2A2 ATP5MGL ATP5MK ATP6V1F ATP7B ATP8A1 ATP8A2 ATP8B3 ATPSCKMT ATRIP ATRX ATXN1 ATXN7L1 AUTS2 AVIL AVL9 AXIN2 AZGP1 B3GALT5 B3GNT9 B4GALT1 BACC1 BAIAP3 BBOF1 BBS1 BBS10 BBS9 BCAS3 BCDIN3D BCHE BCL11A BCL2A1 BCL7A BCORL1 BDH1 BEST4 BEX1 BGN BHMT BICRA BLMH BMP1 BMP4 BMP8B BPHL BPTF BRICD5 BRSK1 BRWD3 BTBD7 BTK BUD31 C12orf76 C16orf46 C17orf75 C19orf81 C1QTNF12 C1S C1orf116 C1orf216 C1orf35 C21orf58 C3 C3AR1 C3orf18 C3orf49 C5orf63 C6 C6orf120 C7 C8orf44-SGK3 C8orf48 C9orf50 CABCOCO1 CABP1 CABYR CACNA1D CACNA2D1 CACNA2D4 CACTIN CADPS2 CAMK2B CAMSAP1 CAND2 CAPN12 CAPN5 CAPN6 CARD16 CARD6 CASC3 CBFB CBX8 CCDC117 CCDC120 CCDC137 CCDC163 CCDC181 CCDC186 CCDC191 CCDC30 CCDC39 CCDC40 CCDC43 CCDC50 CCDC54 CCDC57 CCDC74B CCDC89 CCDC92 CCDC9B CCL15 CCL18 CCL4L1 CCN2 CCNL2 CCNYL1 CCT6B CCZ1 CCZ1B CD109 CD163 CD2BP2 CD300C CD300LF CD37 CD63 CD70 CD86 CDC42EP5 CDC42SE2 CDCA7L CDCP1 CDH1 CDHR2 CDK12 CDK5RAP3 CDKL2 CDKN1C CDKN2C CDNF CEBPD CELF1 CELF2 CELSR1 CENATAC CENPS-CORT CENPV CEP128 CEP164 CEP85L CERCAM CERS6 CFAP119 CFAP144 CFAP251 CFAP300 CFAP43 CFAP44 CFAP52 CFAP53 CFAP57 CFAP65 CFAP70 CFAP96 CFH CFLAR CGN CGNL1 CGREF1 CHCHD7 CHD6 CHD9 CHL1 CHRNB1 CHRNE CHST11 CHST9 CHTF18 CHTOP CIAO2B CIAO3 CIMIP2C CITED2 CKMT1A CKMT1B CLASRP CLCN6 CLEC4E CLIC6 CLIP4 CLK4 CLMN CLOCK CLSTN2 CMAS CNFN CNNM1 CNNM4 CNOT2 CNTN6 CNTNAP1 CNTROB COA8 COG4 COG7 COL1A2 COL23A1 COL6A2 COMMD2 COMTD1 COPZ1 CORO2B CORO6 COXFA4L3 CPA3 CPE CPM CPNE7 CPT1B CRACDL CRACR2A CRAMP1 CRIP3 CRLS1 CRNKL1 CRPPA CRTC3 CSAD CSF2RA CSNK1D CSNK1E CSNK1G2 CSRNP3 CTBP1 CTDSP2 CTNNAL1 CTNND1 CTSH CTTNBP2 CTTNBP2NL CUBN CX3CR1 CXCL1 CXCL12 CXCL2 CXCL6 CXCL8 CYB561D1 CYBB CYCS CYP26B1 CYRIB CYTH1 CYTH3 DACT2 DAG1 DAGLB DAO DAZAP1 DBNL DBT DCAF12L1 DCAF7 DCAF8 DCDC1 DCN DCP1A DCTPP1 DDX11 DDX17 DDX19B DDX31 DDX52 DENND4B DENND5B DEPDC4 DEPDC7 DGKH DHRS13 DHX29 DHX37 DHX40 DHX8 DIS3L2 DLG4 DLG5 DLGAP1 DLGAP4 DMAP1 DMPK DNAAF1 DNAAF10 DNAAF19 DNAAF3 DNAAF5 DNAH6 DNAH7 DNAJA3 DNAJB13 DNAJC12 DNAL1 DNHD1 DNMT3A DOC2A DOCK5 DOCK8 DOK5 DOT1L DPEP1 DPH7 DPY19L2 DPYD DPYS DRC7 DRC9 DSN1 DTNB DTWD2 DTX2 DUS2 DUS4L DUSP1 DUSP10 DUSP16 DUSP18 DVL2 DXO DYNC2H1 DYNC2I1 DYNLL1 DYRK1A DZANK1 DZIP3 EAF2 EARS2 EBF4 EBP ECI1 ECM2 EDEM2 EDIL3 EDNRB EEF1A2 EEF2 EEFSEC EEIG2 EEPD1 EFCAB12 EFCAB6 EFCAB7 EFHC1 EFNA5 EFNB2 EFTUD2 EGFL8 EGFR EHD3 EIF2AK1 EIF2S2 EIF5 ELL ELMOD2 EMILIN1 EML1 EMP1 ENDOD1 ENDOV ENGASE ENPEP ENPP1 ENTPD7 ENTPD8 EP400 EPB41L4A EPHA1 EPM2AIP1 EPN2 ERAP1 ERAP2 ERBB2 ERCC5 ERFE ERICH2 ERV3-1 ESPN ESRP1 ESYT1 ETFBKMT ETV5 EVA1C EVC EVI5 EXOC4 EXOSC6 EYA2 EYA3 F12 FA2H FADS1 FAF1 FAHD2A FAIM FAM13A FAM13B FAM167A FAM185A FAM193B FAM220A FAM227A FAM227B FAM229A FAM234A FAM76B FAN1 FANK1 FAS FASTK FASTKD4 FBLN7 FBXL13 FBXL16 FBXL18 FBXL20 FBXO15 FBXO41 FCAMR FCER1A FCGBP FCSK FDXR FES FGF13 FGFR1 FGR FHDC1 FHIP1B FHIT FHL1 FICD FILIP1L FKBP10 FKBP1B FKBP5 FMO2 FMOD FN3KRP FNBP4 FNDC10 FNDC3B FNDC4 FNTB FOLR2 FOXJ2 FOXP2 FRMD4B FRS2 FRY FSCN1 FTCD FTL FUT4 FYN FYTTD1 FZD2 FZD5 FZD6 G3BP2 GABBR1 GABPB1 GALNT16 GALNT3 GALNT5 GAPDH GAREM1 GATA6 GATB GATC GBGT1 GCAT GCDH GCN1 GCNT3 GDE1 GDF11 GDF15 GFER GFM1 GGA3 GGH GGN GGT5 GGT7 GIMAP2 GIPR GIT2 GK5 GLIPR1 GLOD4 GLOD5 GLUD1 GLUD2 GLYCTK GMEB2 GNAL GNAS GNB2 GNG3 GNL3L GNRH1 GOLGA3 GOLGA8B GOT2 GP1BA GPALPP1 GPATCH2L GPC6 GPD1 GPM6B GPNMB GPR132 GPR153 GPR173 GPR183 GPR37 GPR62 GPRASP1 GPRASP2 GPRC5C GPSM3 GPT GPX3 GRAMD1C GRIP1 GRPEL1 GSPT1 GTF2E1 GTF2IRD2 GTF2IRD2B GUSB GYS1 GZMA GZMM H3C6 HAO2 HAPSTR1 HAVCR2 HCN3 HDAC9 HEATR5A HEATR6 HECTD4 HEG1 HELZ HES1 HES4 HEY2 HGFAC HHLA2 HIBCH HIP1 HIPK3 HLA-A HLA-DMB HLA-DQA2 HLA-DQB1 HLA-DQB2 HLA-DRB5 HM13 HMBOX1 HMGN1 HMOX2 HNRNPCL1 HNRNPDL HNRNPH1 HOMER3 HOOK2 HOXA7 HOXC11 HOXC4 HOXC8 HRCT1 HSBP1 HSD17B12 HSD17B14 HSF4 HSPA12A HSPA13 HSPA1L HUWE1 ID1 ID3 ID4 IDH2 IDS IER5 IFI16 IFI44L IFITM2 IFNLR1 IFT56 IGFBP3 IGSF6 IHH IL10RB IL11RA IL17RA IL17RB IL18R1 IL22RA1 IL7R IMPDH2 ING1 ING5 INO80E INPP5B INVS IP6K2 IPO11 IQCC IQCH IQSEC1 IRF3 IRF7 IRF8 IRX5 IRX6 ISLR ISY1-RAB43 ITGA3 ITGAX ITGB3BP ITGB7 JAM3 JAML JHY JMJD6 JMY JPH2 KANK3 KAT2A KAT2B KAT6A KATNAL2 KATNB1 KCND3 KCNH2 KCNH6 KCNIP3 KCNIP4 KCNJ2 KCNJ4 KCNMB4 KCNS1 KCNV1 KCTD13 KCTD2 KCTD4 KDM2B KDM5A KGD4 KHDC1 KHDC4 KHK KIAA0753 KIAA0825 KIF16B KIF27 KIF7 KITLG KLC3 KLF15 KLF2 KLF7 KLF8 KLHDC10 KLHL11 KLHL13 KLHL14 KLHL17 KLRB1 KLRG2 KMT2D KMT5C KNDC1 KRAS KRT222 KRTCAP3 L2HGDH L3MBTL4 LAMA1 LAMA3 LAMA4 LAMA5 LAYN LCA5 LCA5L LCN2 LENG8 LEPR LGALS9 LIG1 LILRB4 LIMK1 LIMS2 LIPC LIPH LIPT2 LMBR1 LMCD1 LMLN LMNTD2 LMTK3 LNP1 LNX2 LPAR1 LPAR5 LPAR6 LRBA LRCH1 LRCH3 LRFN4 LRGUK LRP2BP LRP3 LRP6 LRRC34 LRRC46 LRRC49 LRRC56 LRRC8E LRRFIP2 LRRIQ1 LRRK1 LRTOMT LSM10 LSM3 LSP1 LTB LTB4R LTBP4 LTO1 LUC7L LUM LYNX1 LYZ LZIC LZTS3 MACIR MAD1L1 MAFF MAGEF1 MAJIN MALSU1 MAN1A2 MANEAL MANF MANSC1 MAP3K21 MAP9 MAPK15 MARCKSL1 MARF1 MARK3 MARVELD1 MARVELD2 MATCAP1 MATR3 MB21D2 MBD5 MBOAT1 MBOAT4 MC1R MCC MCCC1 MCF2L MCM7 MCRS1 MCUB MDC1 MDH1B MDM4 ME1 MEAK7 MED1 MED13L MED17 MED24 MED26 MEF2D MEGF6 MEIS3 MESP2 METRN METTL14 METTL23 METTL25 METTL3 MEX3A MFAP3 MFAP4 MGP MIA2 MICA MICAL3 MICALL2 MICB MID2 MIGA1 MINPP1 MIPEP MISO1 MISP3 MKS1 MLF2 MME MMP14 MMP9 MNDA MOK MORN1 MORN4 MORN5 MOSPD3 MPHOSPH9 MPL MPZL3 MREG MRI1 MRM3 MRNIP MROH6 MROH8 MRPL38 MRPS26 MRPS5 MRPS7 MSANTD2 MSH2 MSH3 MSH5 MSI2 MSLN MSRB3 MT-CO1 MT-CO2 MT-CYB MT-ND1 MT-ND2 MT-ND4 MTA1 MTERF1 MTERF2 MTF1 MTHFD1 MTHFD2L MTMR2 MTMR3 MTMR4 MTNAP1 MTO1 MTOR MTR MTRFR MUC1 MUC3A MUS81 MUTYH MXD3 MXRA5 MXRA7 MXRA8 MYDGF MYH3 MYL5 MYO1E MZF1 MZT2A N4BP2L1 NAA16 NAA25 NAALAD2 NAB2 NACAD NAPEPLD NASP NAXE NBEA NBEAL1 NBPF11 NBPF12 NBPF14 NBPF15 NBPF3 NBR1 NCBP3 NCEH1 NCF1 NCF2 NCK2 NCKAP5L NCOA2 NCOR2 NCR3LG1 NDE1 NDN NDOR1 NDST2 NDUFA12 NDUFA6 NDUFS2 NDUFV1 NEBL NECAB1 NECAB3 NECAP1 NECTIN3 NEIL1 NEK3 NELFA NEXN NF1 NFAT5 NFE2L3 NFKBIA NFKBID NFKBIZ NGEF NHS NIBAN1 NIP7 NIPAL3 NISCH NKTR NKX3-1 NLGN2 NLRP1 NLRP6 NME3 NME9 NOC4L NOL4L NOMO1 NOMO2 NOMO3 NOX4 NOXRED1 NPAS2 NPAT NPDC1 NPHP1 NPHP4 NPIPB15 NPNT NPR3 NPRL2 NPRL3 NQO2 NR6A1 NRG3 NRXN2 NSD1 NSMCE1 NT5M NUBP2 NUDT13 NUMBL NUP85 NUP93 NXF1 NYNRIN OAS3 OCLN ODF2 OGG1 OLFM2 OLR1 OPHN1 ORMDL1 OSBPL7 OSER1 OVOL1 OVOL2 OXNAD1 P2RY13 P4HTM PA2G4 PABPC1L PABPC5 PACS2 PALLD PALM3 PAM16 PAN2 PAQR4 PAQR6 PAQR8 PARN PARP11 PARP4 PARVA PASK PCDHB10 PCDHB14 PCDHB16 PCDHB2 PCDHB5 PCDHB9 PCDHGB7 PCGF1 PCK1 PCLO PCNA PCNT PCNX3 PCOLCE PCP4 PCYT1A PDAP1 PDF PDGFD PDIA4 PDLIM3 PDLIM7 PDPR PDZD8 PEAK1 PECR PELI3 PER1 PER3 PEX12 PF4V1 PFDN6 PGAP1 PGAP6 PGBD1 PGGHG PGM2L1 PGS1 PHC1 PHC3 PHF1 PHF14 PHGDH PHLDA1 PHLDA2 PHLDB1 PHLDB2 PHRF1 PHTF1 PHYHIP PI3 PIGQ PIGV PIGW PIGX PILRA PIM3 PIP5K1B PJA2 PKIB PKLR PKNOX1 PKP2 PLA2G6 PLA2G7 PLAU PLAUR PLCB2 PLCH1 PLD1 PLEK PLEKHA7 PLEKHA8 PLEKHG1 PLEKHG6 PLEKHH1 PLEKHH2 PLEKHM3 PLEKHN1 PLIN5 PLK2 PLPP2 PLPPR2 PM20D2 PMM2 PNISR POC1B PODXL2 POF1B POFUT4 POGZ POLE POLG2 POLI POLM POLR2H POLR3B POMK POMP POMT2 POMZP3 PON2 POP5 POU2F1 POU5F1 PP2D1 PPFIBP1 PPIL3 PPIL6 PPIP5K1 PPL PPM1D PPM1H PPP1R10 PPP1R13B PPP1R26 PPP1R3E PPP1R3F PPP1R3G PPP4C PPP6R2 PRAM1 PRAME PRAP1 PRDM10 PRICKLE1 PRKAR2B PRKCA PRKCI PRKD1 PROB1 PROC PROSER3 PRPF3 PRPF40B PRR29 PRR36 PRRG1 PRRT1 PRRT3 PRSS16 PRTFDC1 PSAT1 PSD3 PSMC2 PSMC3IP PSMD11 PSMD7 PSORS1C1 PTBP2 PTCD1 PTCHD4 PTGFRN PTMS PTN PTPDC1 PTPN13 PTPN20 PTPN21 PTPRE PTPRU PTTG1IP PUS1 PXMP2 PYCR1 PYGO2 PYM1 PYROXD2 QPCT QPRT QRFPR QTGAL R3HCC1L R3HDM2 RAB11FIP1 RAB11FIP2 RAB11FIP3 RAB19 RAB23 RAB31 RAB36 RAB40A RAB41 RAB7A RABL2A RABL2B RAD9A RAG1 RALA RALGPS1 RAP1B RAP2B RAPGEF5 RARA RARG RASGEF1B RASGEF1C RASSF10 RASSF7 RBCK1 RBFOX2 RBM11 RBM12 RBM14-RBM4 RBM15 RBM28 RBM33 RBM4B RBM5 RBM6 RBMS2 RBMS3 RBP4 RBP5 RBPMS2 RCAN3 RCBTB2 RCC1L RCN3 RDH13 RECQL5 RELL1 RELN REST REX1BD RFX1 RFX2 RFX3 RFX7 RGL3 RGS2 RHBDD1 RHBDL1 RHBDL2 RHOC RHOT2 RHOU RIMS2 RIN1 RINT1 RIPOR2 RITA1 RMDN2 RNASE4 RNASEL RNASET2 RND2 RNF111 RNF144B RNF157 RNF182 RNF207 RNF217 RNF7 RNPC3 ROBO1 ROGDI ROMO1 RPGRIP1L RPH3AL RPL39L RPS26 RPS4Y1 RPS6KL1 RPSA2 RPTOR RREB1 RRM2B RSPH3 RSPH4A RSRP1 RTEL1 RTL6 RTN2 RUBCN RUNDC1 RUNDC3B S100A1 S100A14 SACS SAFB2 SALL2 SAMD12 SAMD13 SAMD14 SAMD15 SAMD5 SAMD9 SAMHD1 SAMTOR SAT2 SATB2 SBSPON SCAND3 SCD5 SCEL SDC4 SDS SEC22A SEC23A SEC24D SEC31B SEC61A1 SECTM1 SELENOP SELPLG SEMA3F SERPINB8 SERPINB9 SERTAD1 SERTAD4 SETD1B SETSIP SF1 SF3B4 SFI1 SFN SFPQ SFXN4 SGMS2 SGSH SH2B2 SH2B3 SH2D3A SH2D4A SH3BP5L SH3D19 SH3GL2 SH3RF1 SHANK2 SHH SHISA2 SHISA9 SHLD1 SHPRH SIAH2 SINHCAF SKIDA1 SLC13A1 SLC15A1 SLC15A2 SLC16A1 SLC16A2 SLC16A6 SLC22A12 SLC25A1 SLC25A27 SLC25A29 SLC25A3 SLC25A37 SLC25A48 SLC25A53 SLC29A4 SLC2A11 SLC2A2 SLC30A1 SLC30A7 SLC35B1 SLC35E2B SLC35F2 SLC35F5 SLC37A1 SLC38A1 SLC38A10 SLC40A1 SLC43A3 SLC44A3 SLC4A2 SLC4A3 SLC51B SLC5A10 SLC5A8 SLC66A3 SLC68A1 SLC6A16 SLC9B2 SLFN12 SLFN5 SLIT2 SLPI SMAD7 SMARCD1 SMARCD2 SMARCE1 SMC2 SMIM10 SMIM19 SMOX SMURF2 SNAPC4 SNX33 SNX5 SOCS3 SOD1 SOD2 SON SORBS1 SOSTDC1 SOWAHB SOX13 SOX6 SP140L SPAG1 SPAG17 SPAG4 SPAG8 SPATA25 SPATA6 SPATA6L SPCS3 SPG7 SPHK1 SPIN3 SPNS3 SPON1 SPOP SPPL3 SPRING1 SPRY2 SPRY4 SPSB1 SPSB3 SRCIN1 SRGAP2 SRGAP3 SRGN SRP68 SRPRB SRSF4 SRSF5 SSBP1 SSBP2 SSH1 SSH2 SSPN SSTR1 ST6GALNAC5 ST6GALNAC6 STEAP1 STK38 STMP1 STON1 STOX2 STX17 STX1B STXBP5 SUGP2 SULT1A1 SULT4A1 SYCE1L SYK SYNCRIP SYNE1 SYNE2 SYNE4 SYNGR3 SYNJ1 SYT16 SYT17 TADA2A TAF10 TAF11 TAF15 TAF1D TANGO6 TAS2R14 TAS2R20 TBC1D19 TBCD TBX19 TBX6 TCAF1 TCF3 TCHP TCOF1 TCP11L2 TECPR1 TEFM TEKT2 TEKTIP1 TENM1 TEP1 TEX264 TEX9 TFDP2 TFEC TFPT TGM2 THBD THBS1 THBS3 THEM5 THEMIS2 THOC1 THSD4 THSD7A TIA1 TIAM2 TIGD4 TIGD6 TIGD7 TIMD4 TIMMDC1 TLCD4-RWDD3 TLR4 TM4SF5 TMA7 TMBIM4 TMC6 TMC8 TMCC3 TMEM11 TMEM120A TMEM130 TMEM131 TMEM138 TMEM150B TMEM150C TMEM163 TMEM169 TMEM186 TMEM218 TMEM232 TMEM234 TMEM238 TMEM245 TMEM248 TMEM256 TMEM267 TMEM37 TMEM44 TMEM71 TMEM80 TMEM82 TMEM88 TMUB2 TNFAIP1 TNFAIP3 TNFAIP6 TNFRSF25 TNK1 TNKS TNRC6B TNS1 TNS2 TOB2 TOGARAM1 TOP3B TOX3 TPGS1 TPK1 TPPP TPPP3 TPSAB1 TPSB2 TRABD2A TRADD TRAF1 TRAF3 TRAF6 TRAPPC10 TRAPPC2 TREH TRHDE TRIL TRIM10 TRIM13 TRIM24 TRIM3 TRIM39-RPP21 TRIM4 TRIM45 TRIM5 TRIM52 TRIM56 TRIM65 TRIM66 TRIOBP TRIP12 TRMT10B TRMT9B TRMU TRNP1 TRO TRPV4 TRRAP TSEN2 TSEN54 TSFM TSLIG2 TSLIG3C TSNAXIP1 TSPYL5 TSSK4 TTC12 TTC14 TTC21A TTC32 TTLL11 TTLL3 TTLL5 TUB TUBB2B TUBB3 TUBGCP6 TULP3 TVP23C-CDRT4 TXNDC11 TYMS U2AF2 UBE2D4 UBE2M UBE4A UCHL1 UCHL3 UCKL1 UCN UCP2 UFSP1 ULBP3 UNC5D UNG UPK1B UQCC6 UQCRB UQCRC1 UQCRC2 URGCP URGCP-MRPS24 USB1 USP25 USP30 USP32 USP37 USP43 USP8 UTP6 UVSSA VAMP1 VAMP4 VARS2 VDR VPS13A VPS13B VPS33A VPS35L VPS37B VPS41 VPS50 VSIG10 VSIG4 VSTM2L VSTM4 WASHC4 WDFY1 WDR17 WDR20 WDR27 WDR41 WDR5B WDR7 WDR73 WDR91 WDR93 WHR1 WNT5A WNT9A WSB1 WTIP XNDC1N XRCC3 XYLB XYLT2 YAE1 YARS2 YDJC YEATS2 YJEFN3 YJU2B YPEL1 YWHAG ZBED4 ZBED6 ZBED8L ZBTB3 ZBTB37 ZBTB39 ZBTB7A ZBTB8A ZC3H10 ZC3H12A ZC3HAV1L ZCWPW1 ZDHHC5 ZFC3H1 ZFP28 ZFP37 ZFTA ZKSCAN5 ZKSCAN7 ZMAT1 ZMAT3 ZMYM1 ZMYND15 ZNF10 ZNF107 ZNF117 ZNF121 ZNF132 ZNF135 ZNF138 ZNF19 ZNF2 ZNF211 ZNF214 ZNF22 ZNF221 ZNF229 ZNF234 ZNF236 ZNF250 ZNF263 ZNF266 ZNF280B ZNF311 ZNF320 ZNF329 ZNF345 ZNF354B ZNF354C ZNF382 ZNF383 ZNF391 ZNF396 ZNF397 ZNF425 ZNF439 ZNF443 ZNF470 ZNF471 ZNF486 ZNF491 ZNF497 ZNF501 ZNF506 ZNF514 ZNF518B ZNF532 ZNF541 ZNF549 ZNF551 ZNF555 ZNF564 ZNF573 ZNF587B ZNF592 ZNF596 ZNF599 ZNF606 ZNF608 ZNF619 ZNF625 ZNF639 ZNF660 ZNF662 ZNF667 ZNF669 ZNF671 ZNF677 ZNF689 ZNF708 ZNF711 ZNF718 ZNF737 ZNF75A ZNF764 ZNF776 ZNF780B ZNF782 ZNF783 ZNF786 ZNF793 ZNF8 ZNF808 ZNF81 ZNF813 ZNF821 ZNF835 ZNF852 ZNF853 ZNF865 ZNF880 ZNHIT1 ZNHIT3 ZSCAN12 ZSCAN21 ZSCAN32 ZSWIM5 ZWILCH ZXDC
